Paper: PMC11907465 (part 4 of 5)
Gene lists read by software from the paper's tables and supplementary files (Rummagene). Names were converted to human gene symbols, whatever the organism studied; row order is not kept.

Column: mmc4.xls-F-Unnamed_7
Genes (619): VCL MCM3 RCOR3 LIMD2 FRZB NBPF19 CASR ERCC8 ZNF74 HK3 DND1 EMP3 RCSD1 ENHO MS4A1 SIDT2 TNFAIP2 MPP7 DHX40 MAPK8IP3 GNG2 SYNE3 GAPT DOCK9 PREX1 PODNL1 SHISA8 CCDC149 TYK2 RBKS CD79B UPK3A FAM184A NID1 GXYLT2 ARID4B NBPF10 MED30 TP63 CHPT1 JAK2 PARVA CD101 ITGA11 INPP5E PHGR1 NT5DC1 PLCB3 PKP2 ZNF81 CWF19L1 SSBP2 VAMP2 CHODL FCN1 BMP6 CCNA1 PKN1 ANKRA2 NLRP3 CCDC69 RFX7 SMIM43 MAPK11 POLG ARFGEF1 LRRIQ3 DENND5B PPP2R3A SPDYA CLCA1 ACCS FMR1 NEDD9 ZFTA SETD1A NXF3 HLA-DRB5 TRMT1 SRSF5 MPEG1 CALCRL SIAH2 RBMXL1 FOS OXER1 CRIP1 PIBF1 TSPAN32 RBL2 PCSK4 C15orf61 GRM8 NYNRIN CFP CEP57 P2RY14 TRIM68 MZF1 H4C2 FABP1 E2F6 SEMA6C SLC24A4 FAM53B PAQR7 UBE2L5 ABHD13 TMEM91 NBPF14 CREBBP PLSCR2 CSF3R IGSF9 IL31RA ANKS6 CRIP3 RARA KLF1 IL20 ALKBH7 CD300E SMIM14 KCNQ1 CYTIP JAML C11orf98 DYNLT4 GJC2 PELI2 AKAP8 KCNAB2 WDR54 CLEC3B CDHR2 FAM117B C1orf210 CDC42SE1 HAPSTR1 EREG ATXN2L CNTLN FOSB ZNF107 NBPF15 COL8A1 LILRA2 PARVG CAVIN2 PIP5K1B CRYBG1 FYN RNF141 TKTL1 CLEC10A TNFRSF1B DRC8 ZNF182 KCTD13 ENTPD8 PNPLA1 NNMT ZNF740 ZDHHC20 GAS7 HSPA4L SULT1A1 MND1 LYVE1 GPA33 RASSF2 DNM1 CEND1 CTDSP1 CIZ1 HROB RAB26 SERPINB10 GIT1 FCRL1 SPDYE16 PNOC TMCO4 ANO8 ITGA10 RCVRN TBC1D22A LEMD2 LIPE VCAN MYH11 SEZ6 ADAM15 VNN1 GPR174 CELF4 PTP4A1 CD55 ZNF281 TPSG1 CELSR3 C1orf56 RNF144B WBP1L MIS18BP1 FAHD2B GIGYF1 FEZ1 ZDHHC1 CCNL1 FGR ARHGEF1 CFAP73 GABBR1 PIERCE1 VAMP5 PDE1B RBM44 ASGR2 GUCY1B1 GPR31 SIGLEC6 ZBTB20 SPATA1 SAG COTL1 EPM2A SLC25A42 DRC12 LRRC26 OSR2 CKB GNRH1 RAP1GAP2 NUP58 TNFRSF13C ZNF91 ARSG CCNA2 MLXIP PRKCD MAP2K4 SRGAP2B STK17B ADGRL1 INSR ZBTB16 NRM PRAM1 TLE4 MUC5B WIPI1 ACAD8 FAM81A RNF207 CD52 SORL1 OLFM4 TRMT2B AXDND1 ARRDC5 MAP3K3 C2CD4A RASSF3 SULF2 GGA3 LILRA5 S100A8 LAMC2 CCDC175 GUCA2B DNA2 ARMC2 CHMP1A GPRASP3 PMCH ULK1 PKN2 C9orf72 CCR7 PLCE1 SKP2 SPTLC2 CCDC150 ZNF730 D2HGDH RXRA LMCD1 DIS3L2 MGARP TMEM143 TCN2 VSIR GFOD1 NHSL2 PTCH2 CALCOCO1 TET1 DUSP15 FGFBP3 FBXL17 TGFBR2 FFAR2 CLEC12A PIGR ASH1L ABCA9 PLAGL2 SULT1A3 GPATCH3 IFNB1 RANBP6 USP15 C1orf115 TTC9 TP53INP2 MFSD6L CD99L2 RAB44 ADISSP SASS6 PHACTR1 CEACAM4 POU2F2 MFGE8 FAM53A CDA BEST4 BEND5 FAM124B SMAP2 HPGD LOC102724594 OSGEPL1 SGO1 SMARCD3 ACVR1B ZFAND5 TMEM231 PABPC1 FCER1A ADD3 CRTC2 MAPK7 RAB3D THEMIS2 NUAK2 BLVRB ERICH1 AGTPBP1 THBS1 FRMD1 MSH6 UBXN11 ABAT NPAS2 ABHD5 C5AR2 IFITM2 CNTRL ICAM3 ZNF230 XRCC1 MEGF9 SRGAP2C LRRK2 HIP1 KLHDC3 ZBTB10 TLDC2 SRGAP2 MARK2 ARNT FGD3 ANKRD53 ARHGAP29 BORCS7 RAP1GAP THAP2 CSDE1 SH2D6 REG4 LILRA6 TMTC1 FLI1 DES TRMT9B ILDR1 PCSK7 LYZ TET2 GNAI2 CFAP210 TCIM PIERCE2 KSR1 GPR42 HBB TAF1C EIF4ENIF1 C3orf62 NBEAL2 SIMC1 DPEP2 ACKR3 TRAF3IP3 FAM13B ELF1 ABCA6 SBSPON CKAP2L SPEG PID1 HOOK1 GFRA2 IQSEC1 YPEL3 WDR49 GTPBP2 SUGCT CCDC88C SUSD2 RHOT2 IRAK3 S100P DMAC2 ZNF394 PPP1R17 NMNAT1 CD27 TTC36 CDC25A SIK1 ZYG11A STAT6 BANK1 CSK CLDND2 CCDC85C IL22RA2 NRGN AHNAK STK11 UPB1 S100A4 VNN2 TPH1 CELF2 ZSCAN2 FRY PIP5KL1 RHBDF1 TOP3A VSIG2 ZNF155 QPCT DMBT1 SPSB3 SLC16A7 SMCHD1 RUSC2 SPNS3 ANKRD34B IL18RAP ZNF467 CTDSPL TAF1 ZBTB3 AMH PLAC9 LTA4H TRANK1 SFTPD KRT17 FBXW5 SELPLG FCAR PTEN ILF3 CCDC74A NPIPB11 LRRC20 HBS1L ANKRD13A TMEM175 TKT CENATAC GPBAR1 DRC1 TPPP3 CCDC91 IQCJ-SCHIP1 CLIC6 ALDH2 SLF1 KIF14 IQCE SPINK4 CD69 FAM24B SLC2A11 CCNDBP1 PTP4A2 CTRC NOP53 TXNL4B ASGR1 FGL2 S100A9 CEP44 SLC9A3 HPCAL4 HBA2 ABRAXAS1 ZNF543 AP1S2 IGF1R EID3 SIN3B TBCE VIPR1 CARD14 POLE CABP1 ATP2B1 RAB36 CRB2 TSKS TICRR HMOX1 AMPD2 TRIM39 FCRL2 GRK2 OXCT1 PLBD1 ATOH8 LRP3 RGL4 CD207 TMEM200B TMT1A SGSM2 ANKRD28 TBCCD1 LST1 AASS POLN IFT88 FAM229A GNAO1 ABCC10 LONRF1 CXCR3 TMCC2 EXPH5 RIPOR2 DGKD USP20 LCAT EDDM13 FBXW2 NCF1 ECE1 C1R DPEP3 RAB3C ADRB3 SH3GLB2 CLSTN3 AP2A1 CFD NBPF20 MAP2K1 NLRP1 RRAS BDP1 TSHZ3 EXD3 PLEKHG2 LYPD2 SCRIB ADCY4 CCDC88B ATM RBP7 SULT1B1 CST3 TSPAN1 CYP39A1 SSH2 CD5 CHTF8 SLCO3A1 DOCK5 EIF3F CHD2 ADGRE1 CDKN2D CDH20 RBPJ MYBPH PDE6H CLEC4E MAN2C1 CAPNS1 CAPS CLEC18A TMEM170B CBX6 GZMK TIGD4 HYAL1 RAB11FIP1 PDS5B C11orf21 PTPN20 ALPK2 GUCA2A

Column: mmc4.xls-F-up
Genes (1060): SRD5A3 EIF4EBP1 MRPL52 MRPL34 MATK NDUFV2 SLC3A2 DPH3 LDHB RAB5IF PLEKHO2 TYMP SSR2 LGALS1 NDUFA8 OAS1 RASSF1 TPM4 CTSD EPS15 CYC1 ACTB UCP2 SIRPA IFITM10 PDXK MRPL18 MGST3 NDUFB10 ID2 ARMCX3 SMCO4 ATP6V1C1 ISCA2 ATP5ME HSPA8 ROMO1 PIM3 IL10RB SNAPC1 PTMA MZT2B NDUFAF3 FNDC3B S100A10 FPR3 ABL2 PDLIM7 IFITM1 VAT1 NEMF CD86 RAPGEF1 ATP5MG PIN1 FYTTD1 COX17 SIGLEC9 ATP6V0C EIF1B RPS17 CAMTA1 GPX2 ZFTRAF1 TYROBP TTYH3 PSMD12 COX7C COX6A1 VKORC1 LARP4B SLC25A19 SPCS2 NRP2 ANXA2 DDX60L DCUN1D5 HSPA9 YWHAH TMEM147 ZFAND2A PRDX1 RCN1 CREG1 NCF2 CD53 TFEC RAC1 SPCS3 HLA-DQA2 RPL9 ANKHD1 SSR4 SUB1 CLEC4A MAN2B1 SERPINB9 PSMD8 BACH1 OST4 UBE2L3 LITAF SEC61G UFL1 ATP6V0E1 REG1A CD276 ARLN COX8A P2RX7 PDIA6 LDHA RPF1 TANK TXNDC17 BACC1 PLGRKT TIMP2 RBM8A RPS7 RRAGD MRPL57 RPS6KA1 LGMN ITGB5 CLIC1 DBI BST2 ZNF22 RETREG2 AKR1A1 SPRED1 TOMM5 PSMA7 RPS27L TPP1 ARFGAP3 TBXAS1 BTF3L4 MAFF ORMDL2 PBDC1 GALM DCAF13 CREB3L2 TXN ADCY3 FBP1 SMIM15 ENG FCGR1A SPRY2 C19orf53 SLCO2B1 CALR CALU ASAH1 ADAMDEC1 CYCS ERGIC1 ATP6V0A1 ACTN1 MRPS23 UQCR10 PEA15 PPP1R14B SOCS6 IFI30 CTSC CHD9 PPP1CA PLXNC1 MESD YIF1A DNPEP POLR2L RGS1 MOB1A AXL IFI27 LCP1 HSPA1A ATP2C1 MRPL1 POLR2J3 HMOX2 ZSWIM7 HSPE1 VEZT IFI6 SNX9 EHD4 RPL26L1 IDH3G PI4KB GNB4 DHRS3 HLA-DQB1 DCTN4 GUK1 SNX8 OTUD4 IL7R LY6E LMAN1 RACK1 VPS4B TMEM35B CIRSR FLOT1 ENY2 ELOC PDCD2 SCO2 TNS1 SHISA5 CD59 ERP44 MAP3K13 MZT2A BCKDHA UBL5 BOLA3 SNRPD1 MRPL50 NDUFB3 JAK1 CLDN4 DUT SARNP APOBR STIP1 GIMAP4 P4HB SERF2 MRPL51 HACD3 C18orf32 HM13 ACADM TNFSF14 CCL18 ITGA5 ATP6V1B2 CEP170 CD209 RHBDD2 PPIF HSP90B1 HLA-DQA1 FLT1 CD81 IRAK2 EXOSC4 HSPB1 SCPEP1 FTH1 PSMA6 SRM CD63 CCL20 TMEM208 ZNF706 ATP6AP1 PSMB6 PFDN2 TMSB4X AMD1 B3GNT5 ARL8B PSME2 HS3ST1 GID8 AP2S1 DSE HMGN1 KRTCAP2 CFDP1 ATF3 TCEAL9 NRBP1 SGK1 TUBA1B CTNND1 PPIA KLHDC8B HMGN2 MT1G ERAP1 FUCA1 MARCKSL1 MMP19 RPP21 SELENOW WARS1 RBM28 SOD1 GADD45G IL3RA MMP9 LIMA1 TRAM1 CCL2 SLC38A6 ATP5MC1 GSS SEC61B EVA1B RPL17 YWHAZ OAS3 CORO1C PSMB1 RNASET2 BAX SRSF2 DENR EIF4A3 B2M OSTC RWDD1 RPS16 ATP6V1F LUZP1 ADAM9 FDX1 CHMP4A MS4A4A SDC4 ATG12 ATP6V1H FHOD1 LAMP2 SMAD7 EEF1B2 GPR84 GTF3C6 PAPOLA SEM1 MAP1LC3B RGS10 PHF11 PLEK CLEC2B HNRNPAB GAL3ST4 PIK3AP1 MRPL14 CLDN7 COPS8 COX5A ERRFI1 SLC30A5 SELENOH UQCC2 CAPG MRPL12 PPARG MRPL41 UPP1 KDELR1 RPL22L1 CYB5A ABR GNG5 PRDX2 VEGFA ATP5MJ CCL4 SH3BGRL3 PDIA4 CTSZ NAA50 ASPH ARPC3 COX20 IGSF6 SMIM30 ELOB ESF1 CD109 ANKH TRMT112 SRA1 NPM1 NEDD8 FCGR2A C14orf119 CD82 PRELID1 RNASEK PSMD1 DNAJC8 INF2 SKIL SLC2A3 AKR1B1 TOMM7 CALM1 ATG4C RCAN1 HSBP1L1 VOPP1 C1orf122 CWC15 PTGES3 ACER3 ICE2 EGR3 PMP22 HERC5 CHMP5 PSMC6 RHOH MRPL47 SERTAD1 LSM5 GSPT1 CISD3 TRAPPC2L CLTA ARL6IP1 CBR1 CMAS IK PKM RPS26 TOP1 TNFSF13 PRDX4 MT2A TMED7 ITGB1 C1QB COXFA4 POLDIP2 RASGRP3 ABCA1 BRI3 FCER1G SEC13 CUTA CADM1 NANS SDC2 CACYBP HYOU1 PTMS RPL35 SNRPD2 PLAU TNFSF9 CCRL2 DRAM1 IARS2 INHBA PGS1 ATP5F1E SOAT1 PHLDA1 OASL DNAJB6 ERCC5 SPHK1 ATP6V1D ARID5A GADD45B TCEAL4 NDUFB8 LHFPL2 NDUFB2 MYL12A MTFP1 MCTS1 EAF1 ITGAX LAMTOR5 UQCC5 HSPA5 TPRKB PSENEN SLC31A1 DRAP1 SDSL TAB2 POLR2I IRF7 SF3B6 EIF4A1 SLC1A3 ACSL4 MRPL55 HSPH1 TMOD3 S100A11 INSIG1 SLAMF8 RMC1 ACTG1 HLA-C MRPL36 LSM2 SRP14 EVL GPRIN3 FTL SDCCAG8 RANBP1 NCEH1 DYNLL1 CFL1 H3-3B SAR1B EMC6 MERTK FMN1 CMC1 DUSP12 COX7B IMP4 DAB2 C1QC LAPTM5 MRPS18C LGALS3 CTSA DUSP6 RAB9A LGALS3BP BLCAP CMC2 UBA52 KGD4 TMEM126A SOD2 MANF HSD3B7 TUBA1C GCHFR RAB32 MLF2 HAVCR2 GM2A COXFA4L3 DDX39B TFPT RPL36AL NRIP3 COX6C CIB1 RAB7B FNIP1 METTL26 IGF2R AQP9 HNRNPC ERN1 TANC2 PPT1 TFRC FLVCR2 MRC2 ZNF33A TRAPPC5 SLC35B1 TMED9 RB1 GNG10 GK HEXA NECTIN2 ATP5MC3 TIMCC OAZ1 TMEM176B ATP13A3 PIK3CG SH3GL1 RHEB UBB HSD17B12 TLR1 GNA13 CHRAC1 FABP5 SLC4A7 LAP3 PDHA1 FLYWCH2 C3AR1 OPN3 PXDC1 NDUFS5 MAGOHB SLC25A24 PHPT1 NPC2 NOL12 MRPL16 DNAJB1 ADH5 ECHS1 CD68 SAT1 RPN2 CCDC167 NOP10 BOLA2 RUVBL1 HTRA1 MCEMP1 CTSB COX16 CKLF RAB20 SLC17A5 CHTOP SSBP1 TMEM43 HDHD5 MYL6 NDUFV3 TMEM9 IAH1 DDX24 FIBP PCBD1 ZFYVE16 ITGAV ACP5 PLEKHA3 SDF2L1 PHF6 HSP90AA1 RBX1 ATF5 LYSET LIMS1 CD9 ZNF428 MRPS24 CCDC107 TMEM33 RPL15 FMNL3 SNRPB2 MX1 FAM20C NUPR1 DNAJB11 TXNL4A MRPL33 TNIP3 RBCK1 MRPS6 ARL4C RASA1 PSME1 MAML2 M6PR SRSF1 NR1H3 H2AC19 RBM17 SNRPB H1-2 CHCHD2 GPR34 ADAM8 RGCC RSRP1 SKP1 IFIT3 ATP1B3 SIGLEC12 NMB INTS11 MMP14 NDUFA13 HMGA1 LMAN2 COX5B TWF2 RBM47 ATP6V0B NRP1 UBL3 TMEM51 SH3PXD2B CTSH ZGPAT CYSTM1 APOC1 MRPL20 CCT3 AP3S1 YWHAQ NR1D2 SAP18 VMP1 PRELID3B GPATCH2L FNIP2 APOE HDAC2 ARHGAP18 HES4 IFITM3 MYDGF LRIF1 DNAJA4 SLAMF1 IL18BP SLAMF7 RNF114 HSPD1 LIMK1 SLC16A10 SMIM26 PSMA3 MRPS34 VEGFB MDH1 IFIT1 AMDHD2 ATP1A1 EIF4E NSMCE1 MYL12B GSN NUDT14 MTX2 USP32 ATP7A H2AJ NRIP1 SLC11A2 PDE4DIP CYP51A1 TGM2 TMEM59 MRAS HNRNPA3 LOC102724023 RPS19 RPAIN CSTB IFI44 USP14 KDELR2 SNRPF ST3GAL6 RAB3GAP2 SCARF1 PAPSS1 COMMD7 YWHAG NENF HSD17B14 SCAMP2 GPNMB MRPS21 PDCD5 CCDC186 IGFLR1 TPI1 COX6B1 SGTA VMA21 FAM3C SLAMF9 NDUFB4 TSC22D1 DOCK4 ADAR IER5L MGAT4A BCL2A1 EMC3 OSM DNMT1 BCL2 EIF3D LAIR1 MMADHC TOR1B CTU1 ABHD12 TRIB1 SPPL2A KRT8 CFLAR RPL37A DUSP5 CTSL BBLN CD164 KLHL6 TWF1 IFI44L MAP4K5 PSMB5 TNFRSF21 MITF SUGT1 RPS19BP1 WASHC3 GSTO1 SLC15A3 ARF4 SCD MRPS16 DNTTIP2 ATOX1 PPIB LAMP1 CCL3L1 MFSD12 PSMA2 PLIN2 MCOLN1 SF3B5 SAMD9L PHLDA2 PLD3 PSMB7 TNS3 TMEM230 SPATS2L NME4 GPX4 NME1 FMNL2 POLR2A DBNDD2 ZDHHC12 CHCHD10 MRPS7 GBA1 CISD1 NCK1 POLR2K SPP1 TXNL1 SLC40A1 PSMC2 EMC7 LPL BCL2L1 CEBPB AGAP3 MRPS28 PPP2CB FERMT3 HEXB SLC25A39 EEF1G C1QBP NDUFA7 BHLHE40 TM4SF19 ENO1 SLBP SLC50A1 NEK6 UBE2S RAB7A RPLP1 TMEM38B PRDM1 IFI16 RPL24 CD44 BSCL2 ETV3 GTF2B MRPL17 DNAJC15 RALA IL2RG ATP5F1C PLAUR TOMM40 DUSP10 AHSA1 LILRB4 MT1F SMS CALM3 ARPC5 PPARD BCAT1 GLA NIT2 IFIH1 ISOC2 CNPY2 ISG15 RABAC1 ZCRB1 ZNF267 CCT5 CLEC5A DNAJA1 MMD BZW1 HSP90AB1 TIMM8B ESD TBC1D4 SNAI1 UBE2V1 IFT25 SYVN1 XRCC5 A2M IL6R GIMAP5 RPL28 STOML2 MTDH H3-3A FUOM ALCAM ELL2 POMP DUSP23 LY96 BCL10 RPL38 MIF SNRPA RRP7A COX7A2 EML4 ATP5MF LIPA IDH1 OTOA ALOX5AP ATRAID PSMD9 CBFB COPZ1 RAD50 TUBB4B LAGE3 UBE2L6 UFM1 DUSP4 SYNJ2BP RAB13 TMEM70 NDUFB1 ANXA5 TREM2 SNRPE BAG3 NDUFS8 SNRPG METTL23 STX6 MOB3B APOC2 MRPS14 CYFIP1 TRPV2 MSR1 CCL3 DCXR SMIM3 P2RX4 MRPL35 OLR1 CKS2 SQOR DOCK10 HSPA1B ATP5PF NIFK GSDME GLS RER1 SUCLG1 SWI5 ARL1 SDCBP PFN1 SNU13 HMGXB3 PLBD2 VASH1 AGPAT5 CHST11 MRPL2 REXO2 SLTM HAUS2 EIF2S1 GAPDH AIG1 COPRS LARP4 ALAS1 KRT18 BZW2 ACTR3 LAMTOR2 NME2 TCIRG1 SIGLEC10 CDK2AP1 PLOD1 COMMD1 ETV5 GABARAP FNDC3A NOSIP OLFML3 KARS1 HNRNPK SNAP29 HLA-E CCL4L2 DHRS7 ATP6V1G1 MILR1 EBNA1BP2 MAP1S GPR82 PIK3R1 HSPA6 PTPN7 TNFRSF12A DNPH1 CISD2 CYBA JTB SCARB2 MT1E PGK1 CCT2 MPHOSPH10 RAN SH3GLB1 IL1RN NOPCHAP1 TMA7 MRPL27 JPT1 PLA2G7 PIGP IER3 PARK7 LRP12 BCAP31 RTN4 ANXA4 B3GALT6 APEX1

Column: mmc5.xls-A-up
Genes (2329): RIC1 ARRDC1 ARHGEF3 RPL17-C18orf32 LETMD1 PRSS21 SCAF11 AQP3 EIF3I UBD TIGD4 LIN37 NETO2 ARHGAP30 JAK3 FRA10AC1 CCL2 SSNA1 STK17B GRAP2 AP3S1 RGCC CNOT7 LZTFL1 RILPL2 SPIB EIF4E2 GZMK ATP5ME EID2 FBXL5 RAPH1 PHLPP2 RASSF3 NAGK ARL8A S100A12 SLC25A45 RPL36A IDS TMEM203 SLC43A2 CLK4 PDK1 ARF5 RBM12 CH25H NOL7 MTFP1 OARD1 RPS15 SLC19A2 SPAG4 ACKR3 PXK CGA TKT HNF4A NDUFB10 TCEA2 SLTM HMGN1 EMP3 MSRB2 RRAS BTG1 GTF2IRD2 SAT2 HOMER2 CCL20 RPS19BP1 VCAN RNF141 RPS24 RARS1 ITGAM PKD2 RNF145 PITPNM2 SNUPN CMTM4 LILRB3 MED31 GLUL LENG9 TRAF3IP3 ME2 ERH GEMIN7 GET1 GPI PPP2CA PRP4K CCDC85C VAT1 BEST1 ZNF490 ROCK2 EVA1A CD1D ZNF549 PPME1 PLXDC2 CHRAC1 BEAN1 BRI3 ANO9 TUT4 TATDN1 LENG8 OLR1 SMIM8 SURF2 PFDN4 EXOC1 SNU13 MAML3 SETD1A COPS2 SNRPG RPL24 PTEN FABP1 TMT1B ABCA9 UAP1 EIF3F SRSF1 SPP1 RBMS1 SUMO1 PPP1R3B PIAS2 ATP1B3 MITD1 CLSTN3 WDCP LIMD2 SYNE1 MKLN1 PHF20 GPX2 BICDL2 QKI MAP3K2 SNX20 ACSL4 PLCB1 BET1L DDX46 RTL8A NFKBIL1 SPG21 TP53I11 POLL TMEM150B RPS7 EEF2 ZNF140 SMARCD3 EIF4EBP2 LUC7L3 KLHL30 PNPLA4 TMEM45A ZMYM2 RAP1A NCF2 S1PR3 IGFLR1 CATSPER3 FAM3D SCRG1 CLDN3 NPDC1 TUBA4A OCEL1 APBB3 IPO7 MICOS13 ENO2 RPS17 NEDD9 GID8 DRC4 CSNK2A2 OLA1 F5 EVI2B PIK3CD NCOA2 MTHFS GBGT1 IL32 PIK3CA CHD9 TLNRD1 CAPN12 GABARAPL2 RNF146 PPARG HIPK1 SMS CTNND1 ZNF480 PLEKHA8 POFUT4 TBX6 HNRNPD HNRNPH2 ZBTB44 MARF1 STK24 TPST2 PHF21A DHX15 PTPN18 NBEAL1 ZNF398 CD8B HCST FURIN MUC3A TNKS2 BLOC1S1 RUNX1 CBX3 TIMM17B CARD19 SEMA6B CHLSN MFN1 PBX4 AMZ1 COIL KLRC1 TMPRSS2 FAM149B1 UBL5 NUP214 SMARCE1 ACTR6 PDS5B CPAMD8 TMEM80 TMEM243 ARPC1A ABHD18 ABITRAM PTBP3 REXO4 GNG8 IFNGR2 RUNDC3B ISY1 NPEPPS HAMP MYO1F AREG TMX4 TIMP1 CLNS1A DENND11 CDK19 DHX40 VBP1 RPL7A SKAP1 SERP1 SPIN2A ATP5MC2 CCL5 THBS1 RPLP1 PPP3CB DOCK6 NDUFS6 GNG7 THBD ACP1 HECTD1 NME1 ATP5MG PHF5A RPL23A GATD3 TAF10 TMEM256 DICER1 RPS6 TMBIM1 PPP4C HDHD5 HPCAL1 LSM6 SLC28A3 DGKZ FADS3 CCDC167 CXCL10 CGGBP1 LMO2 RACK1 SVBP TFF3 FGGY MZT1 ERCC1 NCOR2 SYF2 POLR2J3 COX20 NDUFA13 SAMD3 MOB4 PRPF6 CACFD1 EBNA1BP2 TMEM126A SNF8 ZNF512B GYG1 GGCT STXBP5 CYB5R4 SMAD2 SLC11A1 ARRDC4 CHCHD2 AKR1C3 NUP58 FAM162A TSPAN18 TARDBP ATP5PO PAIP2 PKP2 EEF1E1 CELF2 PDAP1 PAXX FAM217B RPS27A MAF1 IGF2BP2 ZEB2 SAP30L SYK PPP1R3E SDHAF3 SSR2 NUDT3 GNAS LSP1 ZNF701 PRPF38A NOL4L PNCK SLC12A8 KIF22 FUT7 RFX2 CXXC5 CNBP CHMP3 NMT1 DGAT2 ATP6V1E2 SLC2A5 NAA20 CHMP2A POU2F2 SH3KBP1 CMTM8 CMTM3 THAP8 MORF4L1 BRD10 UGP2 TRIAP1 COPS9 FAM216A LAMTOR5 SET SPDYA CPD SELENOH CD244 SLC2A1 LGALS1 AMZ2 IER5L GSDME ZG16B PREPL SLC22A15 SHLD1 KAT8 KISS1R EOLA1 SMCO4 CLN8 LRRC47 LRRK2 WDR45B C18orf32 MEF2A RSAD1 PSMD10 FXYD7 SCIN SGK3 UQCR11 CABLES2 FAM114A2 ZNF182 CCDC66 SOCS7 CAPN3 ZNF683 SNRPE RAB3D NLRP3 SYBU LBR SLC39A4 EIF4A1 TYRO3 KLRB1 DSE LIN7B ADA WIPF1 C15orf40 DNAAF9 NBPF11 GABARAP CCDC6 PRRC1 DTX3 ATP5F1E PCBP2 CAPS SEMA3C PEDS1 TLE5 SYN1 S1PR4 USF1 DIXDC1 SLC2A4RG ARMC10 RPS13 NDUFA11 KCMF1 HNRNPA0 VAPA CD55 PRRG4 KIAA0586 HPRT1 TAF7 ARRDC2 ANGPTL4 AIF1 MXI1 POLR2D BBS7 KIF12 CNTROB ATP5MK GEMIN6 PRAF2 LRIG1 DPH1 UBALD2 CCDC15 FAM174C HERPUD1 SIGLEC9 ATM MIS12 CNIH1 ITGAX MRPL53 CNOT10 NPC2 RCSD1 NDUFAF2 ARRDC3 ALDH3B1 ZNF84 KLHL8 PCTP RPLP0 FAM107B SYNE3 KHDC4 NDUFB4 CSNK1A1 DEK NUDT16L1 DHX36 POLR2J MYADM EIF2A FAM78A SPTBN1 SERF2 ZNHIT1 ZBTB35 ACSL3 RBBP5 RSPRY1 LGALS4 HNRNPA1L2 FAM50A SNRPF PPAT AKR7A2 KCNN4 ZNF234 TSC22D4 IRAK3 PKD2L1 TMEM168 PYM1 RTRAF GSTO1 LSM14A WDR11 NDUFA2 SLC71A2 TMA7 HDDC2 NLRP12 CAMK2G GLOD4 RAB27A WDR74 CKLF LTB MAP3K13 TLE2 GPS2 ME3 WRNIP1 PXYLP1 CREM ADGRV1 RPL14 CD302 DNASE2 NFYC CCNT1 FAM177A1 SRP19 ZNF281 PFDN6 CAPZA1 NDUFA3 ATP5MF XAGE2 LHFPL6 COX19 APP CXCR6 ZFYVE28 HAX1 HAS1 TCIM PDE4D EVI2A SLC2A14 TAF9 MKRN1 MZT2B IBSP KIDINS220 S100A9 RPL18 FYN KLK1 PARP8 KCNK5 SMN2 SHROOM1 EIF2S2 S100Z KRAS FABP3 C22orf39 RPL5 RYR1 AMPH NEFM BRK1 DYRK2 TFCP2 ASGR2 EIF4ENIF1 LRRC75B FAM89B MT1M MSL3 NCOA1 PALLD CD226 NCBP2 ZNF146 ZC3H6 STEAP3 C12orf57 ALKBH7 RBMX2 AK4 GLIS3 PFDN1 PHRF1 N4BP2L2 RAB31 CTBP2 THBS3 FCHO1 CD3D PLA2G2D NCBP2AS2 PPA1 RPLP2 KHDRBS1 ATOSB CDK11A RPL29 EIF3J RIMBP3C PTK2 KIAA1143 RAB1A RBPJ HCFC1R1 LMNTD2 GAPT EEF1D CARD8 BACC1 TBC1D7 CD96 CD52 PABPC1 TTR PRMT5 METTL27 ZNF277 HERC3 DYM DPEP2 ERO1A JAKMIP2 FCGR1A SPATA7 UBXN7 C19orf53 KRT86 OMA1 KAT6B AATF BTN2A2 ODAD3 TRAPPC1 DDIT4 RGS16 PHF14 SERPINA1 ENTHD1 SLC66A3 PHOSPHO1 DENND10 C8orf33 NARF ZBTB11 URM1 S100A11 AKAP11 DDX18 INTS8 GZMA DYNC2I1 EIF1 SLC25A3 CNPY3 COX6B1 ZNF573 TOR2A CSGALNACT1 UTP18 TEKT5 PTPN4 H3C12 MAT2A AGR2 TM2D3 JMJD1C RPS12 CDV3 RAD1 CCDC124 CCDC12 SLC39A5 CUL4B UQCR10 FADD CTDNEP1 C20orf204 NMB PCED1B ZMIZ1 ZCCHC3 ADNP SYTL3 NUDT2 FAM167B NR0B2 ZNF778 KIF13A HNRNPU DCP2 POLI MT1F WDR89 TMEM69 BCL7C CEL MKKS GYPC ERVK3-1 MS4A4E CRIP3 SUMO3 RPL21 RAI14 UQCRH PRPF4 CDKN1B CR1 KRT10 ATP5F1D HNRNPA1 MRPL43 SPINK4 PIK3R2 BORCS7 GTF2H5 ST13 SHISAL2A NSA2 ITGAE UBE2E3 RNF43 PTPRN2 PDCD1 TFEC IRS2 AVPI1 RBM3 ZKSCAN1 FOXP4 NOP53 GLIPR2 HMGA1 RNF168 OAZ1 SHC4 CPSF2 RHBDF2 ARFGEF1 CRLS1 ANAPC11 UPF2 TRIM33 CXCR3 RAB32 ATP1A4 FAM120B NFIL3 OST4 RNF181 EAF1 KCNE3 METTL9 CSF3R MAP3K11 ABCA6 PNPLA2 UFL1 FBXO34 CERT1 IFNGR1 LRG1 AGR3 EPN1 QPCT TMEM134 OSCAR NBEAL2 BRD9 ABT1 HOOK2 ARHGAP24 CDK2AP2 TOMM7 C14orf119 PLCXD1 GRB7 REST RPL11 MAPK13 LTAP1 IMMP1L WDR82 HIF1AN RPS6KA3 UBR4 NAP1L1 ID1 SLC16A7 MRPS17 COA8 EIF3L NAF1 ASCC3 TMED6 CCL7 PRAC1 SH2D4A RTL8C RAB3GAP1 TRAPPC5 CLEC7A PPP1R11 ELK3 LCK ZNF331 MAP3K8 FXR2 CXXC1 CACNA1G ANKRD11 DDT ARMH1 CPA6 CHMP1B ZNF841 CSNK1G2 CD37 SLC29A3 HIGD2A GPATCH1 REEP4 HDHD2 EIF3K STC2 AP2B1 METTL22 ZNF587 MTERF1 TANC2 PLPPR2 SELENOK CIAO2A CSDE1 ARB2A CIMIP2B DYNC1I2 SAG STXBP2 NDUFA1 TARS3 CYTIP IL27RA ZNF600 NIPSNAP3A CLDN23 TIMM44 RECK RBMX IL13 RPS20 MIEN1 KCNA3 PPDPF OCLN PRR5L PLAAT2 ENC1 RAB13 SEC14L2 DPM3 BNIP3 ARSG RFX3 CETN3 PGAP1 ADD3 DOCK8 ELF1 MRPL33 SH2D1A TSR1 RRP36 HIPK3 EEF1B2 APLP2 TDG PPM1A MTLN DPYSL2 HOPX HERC4 SIGLEC14 NDUFB1 PPP1R14C TM6SF1 GTF2A2 PRDX2 MAP1S SPOCK2 SSBP1 RBP7 CAST HOXB4 SESN3 ZNF467 USP34 NUCLEOLIN ELF3 YWHAZ LRATD1 NIBAN1 PGS1 SIGIRR FRG1 JOSD2 SPIDR TMCO6 MYCBP2 EGLN3 TAX1BP3 TRIM7 DHRS1 BCL11A POLR2G EPB41 DDX27 C9orf72 SH3BGRL TRMT1 ZNF550 RPP21 SLC46A2 ERV3-1 CTH STK39 TADA3 PAPOLA HRH2 TMEM219 ACSL1 USP22 TTC39C TTC19 MAL GARIN5A DPH5 NHP2 MAP7D3 MYO1G IL16 CD36 NSD1 SCN11A LYST TRIM56 MEMO1 BMI1 TMEM181 TIMM13 MSI2 PPP1R3D CD163 IFNAR2 VDAC1 LSM7 ZNF595 SMAD6 SPATA33 PTPN12 DPY19L4 MAP2K1 CSTF2T ABRACL SWSAP1 CPNE1 PLEKHM3 URB1 PSMA2 LIN7A ZNF512 ATG101 FXYD5 SLC1A3 SNAP47 MCRIP2 RALGAPA1 XPOT AHNAK FOCAD IGIP FLI1 GFOD1 LYPLAL1 NAPEPLD USP3 ARFIP2 ADCY7 SCFD1 PMPCB CLDN10 TUBD1 IFITM2 RPS29 POLE VIPR1 INAFM2 LRPAP1 TMEM258 APCDD1 RPS15A RAB42 RPL28 ASH1L LGR5 MRO VEGFA ANKRD33 HNRNPF TMEM107 NOD2 TMEM71 UBE2V2 ARID3A CBX7 CYP1B1 RNF139 CLTC APBB1IP MTPN GLI4 CATSPER1 MFSD2B TENT5A MMP24OS MUC20 TSEN34 CNOT4 MAPK7 GRINA TTC21B SIVA1 RPL26 CARF ZNF169 RAB40C BECN1 TTLL3 DPYD MPHOSPH8 VAMP2 LMBRD2 EPC2 KIFC3 CCL17 CHSY1 ID3 SKIL PCK1 MRPS21 HAL FYB1 S100A8 CHCHD5 RNF7 MT1X AZU1 C5AR2 ATP6V1A POGK AGTRAP FBXO33 GPX4 LRP1 DHRS4L2 MPZL3 ELANE SUDS3 FOLR3 BMAL2 PROK2 WDR55 TUSC2 NARS1 TIMM9 LRRFIP1 ATP6V1G1 ZFP36L2 AREL1 PIK3CB LIMS1 STX10 HP1BP3 CEACAM5 EZH1 NEDD8 MRFAP1L1 NKD1 ZNF594 C16orf54 DPEP1 CEACAM4 INO80D RCBTB2 ZNF148 USP46 RBL2 TTC3 ZBTB16 ZNF292 RPS23 SRSF6 EFNA3 SNRPD2 CLDND2 ST14 SDCBP IL36B SDR42E2 POLR2F GZMM PDCD4 PFKP CRK PDCD5 ZNF761 ZNF738 RSL1D1 ATMIN CD6 OTULINL POLE4 BLM ARGLU1 HK2 PRKCB RBM8A XIAP ARMC1 DDX1 WDFY1 ZNF658 RANBP2 MIS18BP1 XPC TRIM16 MNDA CSKMT RPS11 INPP4A PTAFR SRP68 PHC2 TPM1 CDK14 FPR1 PNPLA8 C21orf58 PMCH DAW1 SNTB1 NEK6 PLP2 HTRA1 MRPL23 CARS2 AMMECR1 GPR171 APOBEC3H MED13L TESK1 NOTCH3 SACM1L ASGR1 PTK7 SMDT1 SAP30 IGSF6 FIS1 VCL PRKCI HEATR5A CPNE7 PGLYRP2 IL1R1 CHURC1 GBE1 RPS3 OGFR KLHDC3 NREP SMAD3 SNRK FAM219B PPP1CC BBIP1 CST6 BEX1 TMEM167A C1orf53 PABPC4 PPP3CA EIF3D PDLIM7 TMEM91 CDK11B ELOC GMFB IL18RAP ACAP1 TXNIP COX7C MTHFD2L TPRG1L POLR3F CBR4 CA9 FAM133B CD3E MAD1L1 ASS1 PQBP1 TMEM52B AQP9 GIMAP2 CLMN SSU72 SWI5 TXNL4A MRPL20 MRPS33 SH3TC1 PTGES3 C15orf61 ARL14EP PRKCE GALNT11 RPIA RPL10A HSPA13 CYP19A1 ZSCAN30 PLCB4 UBE2B IL13RA1 TRIM61 IGBP1 BTAF1 VAMP7 PFKFB4 PPP1R1B PPIL3 POLD4 CD69 RAVER1 TRIM44 EIF3A KMT5C ENO1 SNRPD1 MEAF6 TTLL4 SLA YBX1 ITM2A RIOK3 FLT1 C3 PLOD2 RIMOC1 TLR2 PLPP4 ATP6V1B2 RPS14 ZYX MEF2C SNX3 TMEM170B STRAP VIM PYCARD LTA4H RALGAPA2 FN1 RPL19 CELA1 NDRG1 ACTL6A RABEPK MED30 SHKBP1 KIAA0232 FEZ2 RAI1 WDR12 POLR2K SF3B6 PHC3 CCDC107 OGG1 LEFTY1 MED22 METTL26 DHRS3 ARMC12 GNAI3 RUNDC1 TBX21 RFLNB GSR ALDOA PRKACA CASS4 RAB18 SSR3 PIK3C3 RPL9 PGK1 VPS35 ZNF641 CEBPE RPP25L YWHAG GPATCH8 RPL37A KRTCAP2 NECAB2 EIF5B RTL6 DCPS FGR RABGEF1 RSL24D1 CA5B UBE2V1 COMMD2 AZIN2 STK4 BTF3L4 ELP6 MAPDA LAGE3 PCLO USP36 SKI NUMB CYP3A5 SSBP2 OXER1 NEMF CALM3 HAUS4 SCAMP1 DYNLL1 PTGIR UBQLN2 CD5 RPL36AL HOMER3 CCDC149 BTF3 CWF19L2 SLC7A5 MCEMP1 NSRP1 EMB FCN1 RPS19 GJA4 XPO7 SRGN MICALL1 CCZ1B ANKRD29 ALDH2 RPS8 SMIM29 CIAO2B VSNL1 WIF1 P2RY1 FAM20C CHAC1 BEST2 SNAP23 NDUFAF8 METTL4 AP4S1 EIF1AX PRMT9 WDR86 RAC1 ABHD14B DNAJC8 IL2RB MAD2L2 JAZF1 GRB10 WSB2 ISCA2 TPRG1 ZSWIM7 MCAM TMEM230 MARCKS SARAF TNFSF8 NDUFS5 CAMK4 GDF15 CCNI RNPC3 PAGE5 FAM120A RAB11B IER3IP1 MRPL19 MLXIP ARF6 TSEN15 PPP1R18 ZNF586 TMSB10 GABPB1 STRBP TLR6 DHX30 RO60 HGSNAT DAGLB ZNF385A GNL2 SRP9 CP RPL30 TBX2 RAMAC FLNB PSMD9 SH3BGRL3 RPL13A OXA1L TREM1 CDH26 GDI1 RPS10 CTLA4 OLIG2 CHST15 ITK ZNF268 RPS27L NHLH1 NRGN ABCG1 METRNL TNFSF13 RPL8 SPINK1 CD8A TMTC2 COPE ITGA5 BIRC2 PPP1R3G AGO2 TESC PPP1R35 DAPL1 NECTIN3 HYPK PITPNA CYFIP2 SEC61G C5orf24 CLEC4D CBFB ZNF416 YTHDC1 PURA ANXA13 ZNF397 VDR RPL6 H2AZ2 COPS8 FUT4 GCA TAF11 LSM8 IL2 SENP2 LTBP3 SLFN11 FAU ISG20L2 EFNB1 MTHFD1L YPEL5 KCNAB2 UBR1 COPS7B SMARCB1 TC2N RPL18A NCOA3 RPL3 SH3BP5L SCAMP4 CD180 PYHIN1 PIGP ZNF665 CYCS CALM2 RPL17 GDPD5 SLX1B LAMTOR4 NOX1 DKC1 CHRM3 CAMLG MATK RARA SIT1 USP10 TLE4 AAK1 ECI1 TOMM22 SIK1 PCSK1N FCAR MTSS1 CCNY ARSD HS3ST3B1 A1BG HBEGF OLIG1 EDF1 C12orf76 SPMIP4 RPL34 ZBED8L RPGRIP1 ORAI3 RYBP VCF1 VMP1 RPS9 CDC26 PMPCA VAMP5 RFX1 PRKX SMIM13 TAF1 PABPN1 OLFM1 SRM USP42 PTK2B RIN3 PGAM1 BATF FBL C1orf162 RPS27 PLEKHA3 OTOA CKAP4 PYROXD1 XRCC4 ITGA7 IL4I1 RBIS WHRN BOLA2B SUPT4H1 SNRPB NBPF14 DDX3X PAN3 MUC5B STMP1 CD3G RPL35A ANKRD37 RPL7 TMBIM4 SLC35D4 UBALD1 AXIN2 ZNF445 ZYG11B PRKD3 UBXN2B SOX4 BANF1 CTNNB1 MAGIX CHKB PDE2A ZNF660 CCT8 JARID2 PUDP SH2D2A P2RX7 LY6G5C STK38 UBE2R2 RPS4X SLC12A6 ZNF581 HSD11B1 SNRPB2 FHL3 ADAMTS10 LDHA PPM1M FNTA RPS25 ZNF652 CLIP4 RAB11FIP2 WWOX ZCCHC10 SYNJ2BP DYNLT1 DDX17 RBAK-RBAKDN SUMO2 RBM26 TIMM8B FXR1 KBTBD11 TET2 PER1 HDAC1 DEPDC7 CCDC121 CCDC137 PAK2 GPX1 ZNF688 CASP9 ELOB ZDHHC2 CLEC2D MMP2 SLC24A4 CSTA HEY1 XCL1 NTMT1 GABARAPL1 FBXO25 MRPS6 NFIA BCAT1 TAF5 TMEM74B PLA2G2C RBBP4 OSTC LEPROT DAP COMMD8 NDEL1 EPRS1 RPS5 IFNG TSR3 POFUT2 AMPD2 C2orf69 TNFRSF18 BLOC1S2 TAF6L TOMM20 TMEM184A PSMG2 CBFA2T2 WDR83OS ATP13A3 CLTA CFTR ZC3H10 HSPA4L POLR1D MBD5 SLC16A6 KBTBD6 RAP1B HSPB9 SLITRK4 PIN4 MCRIP1 ARHGAP26 PRKAG2 POGZ COX11 WRAP73 SLC25A51 KCTD20 PET100 CD2 LFNG HAUS7 CLEC12A ANP32B RNF11 DGCR6L LTC4S CPNE5 MED4 RPL23 ABHD17A SESN1 ZNF141 RPS18 AURKAIP1 FHIP2A CCDC142 MAN1A2 ELF2 SLC2A3 MT1G HSD17B4 CLEC5A GATA3 RC3H1 SRSF2 PDGFRB CELSR2 TBC1D2 NMD3 CLEC2L KXD1 KMT2A PHPT1 SEC14L1 MYL11 FXYD6 PTMA SRI SOCS6 FGF22 OTUD6B EDEM3 DCTN6 IL4 FGFR1OP2 DEFB1 SP3 LCA5L TMC4 PDCD2 DMTF1 EIF2D TIMP4 HSPA6 SEC11A TRAPPC2L CHMP4A VSTM1 SULF2 RPS21 LACTB KRCC1 DELE1 NDUFC1 AGRP SLC16A4 CLEC4E LCMT1 PHYKPL BRD3 SNX30 HAUS6 EMC6 SF3A2 DPYSL3 GLT1D1 GTPBP10 CD27 FRYL SYAP1 LEF1 DENND6A CAVIN2 OPN3 RNF24 TMEM154 MAPKAP1 SULT1A3 TRIOBP SLIRP ZBTB26 ST6GALNAC3 LAT CRADD PSTPIP1 ITGAL EIF4B RNF135 BOD1L1 C19orf38 RPS28 RMDN1 EREG UBE4B SRRM2 MILR1 BRWD3 CAMTA1 MCL1 SENP5 CTDSP1 GTF3A KCNQ1 ELL2 EEF1AKMT3 LIG4 RPS16 MARCO CCNH ADAMTS2 MT1E SLC44A4 SULT1B1 SRSF9 ZNF559 NOP16 ZNF524 ZNF256 ZNF672 EIF3H ARHGEF40 SORL1 IGFBP7 VMA21 MRPL30 SDS KGD4 RTL10 UQCRB CXCL13 CD99 NOL12 PLPP3 ZFP36L1 THOC7 BCL2 KIF5C MRPL11 NKIRAS2 TAF12 ZNF721 ASIP COX7B MTMR9 ZGLP1 CCR2 NDUFA7 EIF4EBP1 SERBP1 RPL39 ALDOC SS18L2 HEATR1 KLHL5 PLEKHJ1 GK MIGA1 PTCH2 ARHGAP29 TSLIG1 TPST1 ZDHHC20 MYO7A CLMB C5AR1 MOSMO C11orf68 TMED8 TTC14 SNRNP27 RPL13 EGLN1 MSH5 RPL41 PAG1 UXT SEC61B ZNF451 CSTB ARHGEF10L KRTAP3-1 CEBPD ANKS3 PTPRE ATP5MJ PRKAR2A SAMD4B EIF3E RASD1 NACA PRSS53 SMN1 RPL36 ATP2B1 EPN3 WNK2 XPA EOMES UBE3C GNG10 SMNDC1 CLDN1 RPSA CFDP1 TIGIT VSIG2 SSH2 DNLZ FCGR2B ZNF565 DYNLT5 MLXIPL CDX1 IRAG1 RNF144B PLD2 ZNF180 FKBP8 VPS37B PPP1R16A INO80B TMSB15B TSPAN2 KCNJ15 IMPDH1 ZNF626 LDLRAD3 RASSF2 FAR2 RNF214 CEBPZ ITGAV PHACTR1 POU3F1 NOA1 CRTAP CXCR4 UBA52 KLF3 RPS3A BNIP2 PWWP2B FBXW4 TSN HECTD4 APRT SLF2 GNPTG GNG5 SLC25A37 ARHGEF37 ZNF395 FOXA3 TSPAN8 PPP4R3A UBE2Q2 NR4A3 RPL35 PRKAR1A EHMT2 RPL15 MGAT4A DUSP23 MCUB L3MBTL3 STK17A BROX CHD1 SOX6 DAXX TRIM58 MTMR11 MT2A COMMD6 LSM5 HIGD1B YY1 TLR5 XBP1 YPEL3 RPL37 RSRP1 JTB PPP2R5A BRMS1 FXYD1 RFFL RORA TPT1 PCBP1 USP21 PHF12 RPL32 VLDLR RHOQ DENND3 CTSW MNAT1 ZC3H13 HECA GFOD2 TMEM141 APOLD1 ATP6V1F CWC15 KDM7A CIB1 ZBTB17 TMEM42 SERPINE1 DRC3 TRAT1 CIRBP SLC35D2 AP1S2 FBLN5 CD7 WDFY2 RAP2B ARHGEF10 UBTF SMARCD2 IL1R2 COL7A1 SIRPG C19orf25 CDK6 RB1CC1 LPIN1 ZFR ZNF514 APPL1 DOK3 ITGA6 GTF2E2 FLT3 RETN EDNRB TLE3 FAM24B LY96 ZNF264 PPIL6 GAPDH MIF FMNL1 MZT2A XCL2 ZNF511 PTGER2 ESD EIF4E3 TAC1 H3-3A RPL38 GIGYF2 SARDH MAP3K1 TRMT13 TGIF1 RPL22 ZXDB TSPO TMEM260 PTPN7 MT-ND1 WAS PRPF18 RGMA POLR1C C12orf75 MFF BMP2K TNFRSF4 KHNYN TNS1 PPP2R2D ARLN XRN2 P2RY13 TZMP1 MEPE SAMSN1 UTF1 NOTCH2 SERINC5 METTL16 MARVELD1 ZNF518A ENDOV ORM1 ARPC5 DNAJC19 SLC17A5 CDK2AP1 CBY1 TMEM65 ARL5A ZNF160 UBE3A UBE2D2 ANAPC16 HEBP2 COX4I1 PREP CUX1 C9orf40 ANKRD44 FOSL2 KCTD18 DNMBP ZFYVE21 MED28 SIAH2 OSBPL8 COX7A2L TRH S100A10 BNIP3L PITX2 EEF1G DUSP22 SPATA13 GLTP AGTPBP1 BCKDK RPL4 NICOL1 METAP2 ZSWIM6 LAX1 SPNS2 GUK1 AGFG1 FLT3LG RPS2 HOXB2 TNNI2 ARL11 PELI2 POLR2L CPNE2 PGLS WDR54 ANKZF1 ORC5 WRN CAPNS1 PRAM1 PPCS EEF1A1 PA2G4 PSMA1 EIF3M MXD1 RPL31 TRMT112 DDX6 MAP4K4 RPL27 TNFRSF25 EPHB1 LILRA2 POLR1H LYSMD3 CD40LG APOC2 PNISR EPOR COX5B PDCL3 BCAS2 FAF2 ECE2 REG1A MOSPD3 SIAH1 BLVRB HYCC2 SF3B5 PPP1CB RUNX2 HCRT EAPP METTL15 TOMM40 HSD17B11 ALG13 ZBED11 STX6 ESPN PFDN5 TRIR EIF4EBP3 PNN MACROH2A1 TRMU SLC25A6 HMGB2 TFRC VPS4B RPL12 P2RY8 CNOT6L EOLA2 RNASET2 CHCHD10 SSBP4 USF2 EIF2AK3 GNAQ ORMDL1 CHP1 DCLRE1C NAA38 NEURL1B TGFBR1 SLC37A3 MAML1 LYL1 TNS3 PYGL GAN PPP1R14B AZI2 ZNF117 LILRA6 TES RPL10 DHRS9 MSL1 UPP1 LURAP1 AGT SIGLEC10 SH3BP4 AGPAT2 FAM228B LAIR2 GMFG TTF1 DDX21 MPG MAP3K7CL UBA6 LMOD3 ZNG1A ALB NFIX DENND5A EIF2S3 CDIPT ADSS1 TAOK2 FBP1 SAMD12 MRGBP TESK2 IL21R TBL1X C1orf122 YBX3 HLA-DQA2 C2orf76 RELCH ASCL2 PNP RPL27A MRPL36 LYSET EPHX2 TBCB ZNF80 EXTL3 ZNF791 S100A6 LBH PDGFA MRPL21 TTBK2 JOSD1 PYURF
